Paper: PMC5312397
Source: Rummagene, which extracts columns of genes from supplementary tables. Genes are given as human symbols even where the study used another organism, and not in the table's order.

Column: oncotarget-07-60475-s003.xlsx-Supplemental_Table_S3-Unnamed_1
Caption: Sparse Hierarchical clustering. The details of the genes in the heatmap are provided in **Supplementary Table S3**
Genes (104): CDH2 CKS1B NDST3 PSD2 AKR1C3 IRF2 SRC PALLD H2AX LAT CYTL1 APOBEC3G CD247 FAT1 SERPINE2 PNOC MB MAL ALDH1A2 IGFBP7 IL4I1 PLAC8 RIN2 TMEM119 CD96 RAB32 CD34 PDE4B RTL6 CD84 CTSH CCL22 EMP1 CKAP2L RASD2 KIF2C CD2 FCGR1A NFE2 ITM2A TSPAN7 SERPINB6 IGFBP5 NKX3-1 VGF TRIM9 BEX3 CD83 CPVL CD8A BEX1 VPREB1 COL6A3 CHI3L2 TENT5C CEACAM1 ATP6V0A4 PRKCQ CD3D NLGN4X ABCA1 AURKB ANXA5 FYB1 TDRD9 IL32 KIFC1 VAT1L FXYD2 TPX2 SHISA2 BCL11B NFATC1 SBK1 SLAMF1 ZIC2 PTMS BEX2 SLC39A12 CDCA8 NDFIP2 GJB2 CD3G NTRK1 SIX6 FHOD1 CDC20 IRF1 POU2F2 SLC2A5 MYO7B TMSB15A MYLIP FABP5 F13A1 GLYATL2 CD1C ITGAX HBA2 DHRS9 CMBL CD3E GSN SH2D1A
